Paper: PMC12135022
Gene lists read by software from the paper's tables and supplementary files (Rummagene). Names were converted to human gene symbols, whatever the organism studied; row order is not kept.

Column: SC-016-D5SC02515J-s001.pdf-1-Page_No
Genes (14): FAU, RPS13, RPS15, RPS16, RPS17, RPS18, RPS21, RPS23, RPS24, RPS25, RPS26, RPS27, RPS28, RPS29
